Gene lists read by software from the paper's tables and supplementary files (Rummagene). Names were converted to human gene symbols, whatever the organism studied; row order is not kept.

Genes (7): EYA1, GJB2, MYO15A, MYO6, POU3F4, TECTA, TMPRSS3
Column: 405_2025_9649_MOESM3_ESM.docx-0-Causative_variants_if_identified

Paper: PMC12904901
